Paper: PMC5068762
Source: Rummagene, which extracts columns of genes from supplementary tables. Genes are given as human symbols even where the study used another organism, and not in the table's order.

Column: tp2015169x2.xlsx-Supplemental_Table_3-Unnamed_5
Caption: Click here for additional data file
Genes (71): ADCY1, ADCY2, ADGRB1, ADRA1B, ARC, ARNT2, BSG, CACNA1C, CACNA1E, CACNG7, CACNG8, CELF5, CHN1, CHST1, CPEB1, CRACDL, CUX2, CYP1B1, CYP26A1, DAB2IP, DMTN, DNAJB5, DPYSL5, DVL1, EDN2, EXTL1, FBXL16, FGF9, FXYD7, GABRD, GALNT9, GRIN2D, GSE1, HLF, HTR2A, ITPKA, KCNC3, KIAA0930, KIF26A, MAPK11, MCF2L, NCOR2, NFASC, NFIC, NPTX1, PDGFB, PGBD5, PTPRT, RAB11FIP4, RASGEF1A, RPRM, SBK1, SCRT1, SHANK2, SHISA7, SNAPC2, SPRY4, SRGAP3, SSX2IP, ST8SIA5, SYN2, SYNPO, TAMALIN, TOLLIP, TRAPPC9, TUBB2A, TXNDC16, VGF, WSCD2, ZBTB18, ZMAT4

Column: tp2015169x2.xlsx-Supplemental_Table_4-Unnamed_5; tp2015169x2.xlsx-Supplemental_Table_4-Unnamed_9
Caption: Click here for additional data file
Genes (466): AACS, ABLIM2, ABR, ACADVL, ACTN1, ADAM9, ADCY1, ADCY2, ADCY3, ADCY9, ADCYAP1, ADGRB1, ADGRB2, ADRA1B, AGAP2, AGAP3, AHDC1, AJAP1, ANKRD13B, ANKRD33B, ARC, ARHGAP20, ARHGEF11, ARHGEF3, ARHGEF9, ARK2C, ARNT2, ARPP21, ARX, ASIC2, ATF4, ATP1A3, ATP2B2, B3GAT1, BAHCC1, BAIAP2, BASP1, BRINP2, BRSK2, BSCL2, BSG, BSN, C11orf87, CABP1, CACNA1A, CACNA1C, CACNA1D, CACNA1E, CACNA2D3, CACNB1, CACNG3, CACNG7, CACNG8, CAMK2A, CAMKV, CBLN1, CCDC184, CCK, CDH10, CDH8, CDK5R1, CDK5R2, CELF2, CELF3, CELF4, CELF5, CELSR1, CHN1, CHRM1, CHRM4, CHST1, CIZ1, CKB, CLSTN1, CLSTN3, CLVS2, CNIH3, CNKSR2, CNNM1, CNNM4, CNR1, CNTNAP5, COL12A1, COXFA4L2, CPEB1, CRACDL, CRIP2, CRMP1, CRY2, CSNK1E, CTNNA2, CTSB, CUX2, CYP1B1, CYP26A1, CYRIA, DAB2IP, DBN1, DDX24, DGKI, DLG1, DLGAP1, DLX1, DLX2, DLX5, DLX6, DMTN, DNAJB5, DPP6, DPYSL5, DRD1, DUSP26, DUSP5, DUSP8, DVL1, ECE1, EDN2, EEF1A2, EFNA3, EGR2, EHD3, ELAVL2, ELAVL4, ELFN1, ELFN2, ELMO1, EMX1, EPHA6, EPHB6, ETS2, EXTL1, FAM131A, FAM163B, FAM43B, FBXL16, FBXO33, FBXW7, FDFT1, FEZF2, FGF12, FGF9, FGFR1OP2, FIGNL2, FLRT3, FOXJ2, FOXP1, FOXP2, FRMD4A, FRMPD4, FXYD6-FXYD2, FXYD7, FYTTD1, FZD1, GABARAPL1, GABRA1, GABRA4, GABRB2, GABRD, GABRG3, GAD1, GAD2, GALNT9, GAS2L1, GAS7, GCAT, GCNT4, GFOD1, GFRA2, GOLGA6L7, GPC1, GPR12, GPR137, GPR162, GPR173, GPR26, GPR85, GRIA1, GRID1, GRIK3, GRIN1, GRIN2A, GRIN2B, GRIN2D, GRIN3A, GRM5, GSE1, GSTA4, H2BC26, HDGFL2, HES4, HLF, HOMER1, HPCAL4, HS3ST1, HS3ST2, HS6ST1, HSPH1, HTR1A, HTR2A, HUNK, IFT140, IGSF21, IGSF3, IGSF9B, IL1RAPL2, INA, INKA2, IQSEC2, IRGQ, ISLR2, ITPKA, ITPR1, JDP2, JOSD1, JPH3, JPH4, JUND, KCNA1, KCNA6, KCNB1, KCNC1, KCNC2, KCNC3, KCNC4, KCND3, KCNF1, KCNG3, KCNH1, KCNH3, KCNH7, KCNIP2, KCNJ3, KCNJ4, KCNJ6, KCNK12, KCNK9, KCNQ2, KCNV1, KCTD16, KIAA0930, KIF1A, KIF26A, KIF3C, KIF5A, KIRREL3, KLF5, KLHDC3, L1CAM, LDB1, LDB2, LHX2, LHX6, LINGO2, LMTK2, LNX1, LRFN2, LRRC4B, MAN1A1, MAP2, MAP3K10, MAP6, MAPK11, MAPK8IP3, MAPRE2, MARK3, MAST1, MCF2L, MEST, MGLL, MICAL2, MKX, MN1, MPC2, MPPED1, MTCL1, MYT1L, NCDN, NCOR2, NEDD4L, NEFH, NEFL, NELL1, NELL2, NEUROD2, NFASC, NFIC, NFIL3, NIN, NPAS2, NPHP4, NPTX1, NPTXR, NR1D1, NR2E1, NR2F2, NRGN, NRN1, NRXN1, NRXN2, NRXN3, NTNG2, NUMBL, NYAP1, NYAP2, OLFM1, OPCML, OPN3, OSBP2, PCDH11Y, PCDH19, PCDH8, PCDHAC2, PCGF2, PCSK2, PDE2A, PDE4A, PDE6B, PDGFB, PDP1, PDXP, PEA15, PER2, PFN2, PGBD5, PHACTR1, PHYHIP, PIK3R1, PKNOX2, PLCB1, PLEC, PLK2, PLXNA2, PLXNA4, PNMA1, PNMA8B, PODXL, POU3F1, PPDPF, PPP1R37, PPP2R2B, PPP2R2C, PRDM8, PRICKLE1, PRICKLE2, PRMT8, PRRT2, PTCHD1, PTCHD4, PTPRD, PTPRS, PTPRT, RAB11FIP3, RAB11FIP4, RAB40C, RAB6B, RAI1, RALYL, RAP1GAP, RARA, RARB, RASD2, RASGEF1A, RBFOX2, RFPL2, RFTN1, RGS12, RGS4, RGS7, RHOBTB2, ROBO2, RPH3A, RPRM, RPS6KA2, RTN3, RTN4R, RTN4RL2, RUNDC3A, RUNX1T1, RUSC1, SAMD5, SATB2, SBK1, SCRT1, SEZ6, SEZ6L2, SFXN3, SHANK2, SHISA6, SHISA7, SIAH2, SLC17A7, SLC24A2, SLC25A22, SLC25A25, SLC30A3, SLC32A1, SLC3A2, SLC7A5, SLC7A8, SLC8A2, SLIT1, SNAPC2, SOCS2, SOCS7, SORBS1, SORCS1, SPAG4, SPRY4, SRGAP3, SRRM4, SSX2IP, ST6GAL2, ST6GALNAC5, ST8SIA5, STK32C, STX2, SV2B, SYBU, SYN1, SYN2, SYNPO, SYT1, TACC1, TACC2, TAF4, TAFA1, TAGLN3, TAMALIN, TBR1, TCP11, THRA, THY1, TMEM108, TMEM121B, TMEM178A, TOLLIP, TOMM70, TRAPPC9, TSPYL4, TTYH1, TUBB2A, TUBB3, TUBGCP6, TXNDC16, UBE2QL1, UNC13C, UNC5A, UNC5D, USP2, USP35, VGF, VSTM2A, WLS, WNK2, WSCD2, XKR4, YPEL4, ZBTB16, ZBTB18, ZBTB38, ZDHHC22, ZMAT4, ZNF385D, ZNF580, ZNF703, ZXDC

Column: tp2015169x2.xlsx-Supplemental_Table_4-Unnamed_10
Caption: Click here for additional data file
Genes (53): ARNT2, ARX, ATF4, BASP1, CRY2, CUX2, DLX1, DLX2, DLX5, DLX6, EGR2, EMX1, ETS2, FOXJ2, FOXP1, FOXP2, HES4, HLF, JDP2, JUND, KCNIP2, KLF5, LDB1, LDB2, LHX2, LHX6, MN1, MYT1L, NCOR2, NEUROD2, NFIC, NFIL3, NPAS2, NR1D1, NR2E1, NR2F2, PCGF2, PER2, PKNOX2, POU3F1, PRDM8, RARA, RARB, RUNX1T1, SATB2, SCRT1, SNAPC2, TAF4, TBR1, THRA, ZBTB16, ZBTB18, ZXDC

Column: tp2015169x2.xlsx-Supplemental_Table_5-Unnamed_5
Caption: Click here for additional data file
Genes (756): ABCG1, ABHD17A, ABHD17B, ABHD17C, ABL1, ABTB2, ACSS1, ADAMTS1, ADAMTS18, ADAMTS4, ADAMTS6, ADD1, ADO, AFAP1, AFAP1L2, AGAP1, AGPAT1, AGPAT4, AHR, AIF1L, AK5, AKAP7, AKIRIN2, AMD1, AMMECR1L, AMOTL2, ANK3, ANKIB1, ANKRD10, ANKRD17, ANKRD28, ANKS1B, ANO4, ANP32E, APCDD1, APOBEC4, APOD, ARAP2, ARFGEF3, ARHGAP12, ARHGAP22, ARHGAP23, ARHGAP31, ARHGAP42, ARHGAP5, ARHGEF12, ARHGEF26, ARHGEF40, ARNT, ARRDC2, ARRDC4, ASH1L, ASIC4, ASPA, ASPH, ASXL1, ATF3, ATF7, ATG2B, ATG4C, ATP10B, ATP11A, ATP1B2, ATP5MC2, ATP5PD, ATP8A1, B3GNT5, BACE1, BAG3, BAMBI, BARD1, BAZ2B, BBS2, BCAN, BCAR1, BCL7A, BCLAF1, BCOR, BIN1, BMI1, BMP2, BMP4, BMP7, BMPR1A, BPNT2, BRSK1, BTBD3, C10orf90, C1QB, C1QL1, C1orf198, C1orf21, C21orf91, C3orf70, C6orf62, CA14, CA2, CALM1, CAMSAP2, CANT1, CAPN3, CASKIN2, CASTOR2, CBR1, CCDC88A, CCND1, CCNE2, CCNY, CCP110, CD164, CD47, CD9, CDC37, CDC42EP1, CDC42EP2, CDC42EP4, CDH20, CDK12, CDK17, CDK18, CDK2AP1, CDKN2C, CENPN, CEP170, CEP97, CERT1, CFAP20, CFL2, CHD7, CHKA, CHN2, CHRNA7, CHST7, CIPC, CLASP2, CLK4, CLMN, CNN3, CNP, CNTN2, COBL, COL4A5, COLGALT2, CORO1C, CORO6, CPD, CPED1, CPM, CPNE2, CPOX, CPT1A, CREB3, CREB5, CRYBG3, CSF1, CSPG5, CSRP1, CTIF, CTNNA3, CTNND2, CUEDC1, CYTH1, DAAM2, DACT1, DBI, DBNDD2, DCLK2, DDIT3, DDR1, DENND11, DEPTOR, DICER1, DIP2B, DIPK1C, DLC1, DLG2, DMRT2, DMRTA2, DNAAF2, DNAJB1, DNAJB2, DNAJB4, DNAJC6, DOCK10, DOCK4, DOCK5, DOCK9, DPF3, DPP6, DST, DTNA, DUSP16, EDNRB, EEIG1, EFHD1, EGLN3, EIF4A2, EIF4G3, ELOVL1, ENAH, ENDOD1, ENOX1, ENPP2, EPAS1, EPB41L2, EPN2, EPOR, ERBB3, ERF, ERMN, ETV1, ETV5, EVI2A, F3, FA2H, FADS2, FAM107A, FAM107B, FAM120B, FAM124A, FAM13C, FAM181B, FAM217B, FAM222A, FAM53B, FBXO7, FCHSD2, FDFT1, FERMT2, FEZ1, FGD4, FGFR1, FGFR2, FIGN, FMNL2, FNIP1, FRAS1, FREY1, FRMD4B, FRMD5, FRMD6, FRYL, FTH1, FTL, FUT8, G3BP1, GAB1, GADD45A, GAL3ST1, GALNT10, GALNT13, GALNT15, GALNT4, GALR1, GANC, GAS7, GIPC1, GJB1, GLTP, GLUD1, GNA13, GNA14, GNG7, GOLGA8J, GOLIM4, GPM6B, GPR137B, GPR17, GPR37L1, GPSM2, GPT2, GRAMD2B, GRAP, GRID2, GRM3, GRM8, GSK3A, GSN, GTF2H5, H2AC16, H3-3B, H4C5, HAPLN2, HAS2, HBP1, HELZ, HEPACAM, HES1, HEY2, HHATL, HIP1R, HIRA, HK2, HMGB1, HNRNPA0, HNRNPL, HNRNPLL, HS3ST5, HSPA2, HSPA5, HSPB8, ID4, IDH1, IFIT2, IFIT3, IFNGR1, IGF2BP2, IGSF11, IKZF2, IL6ST, ILF3, INO80D, INSYN2B, IPO13, IQGAP1, ISCU, ISL2, ITGA1, ITGB8, ITPR2, ITPRID2, ITPRIP, JAKMIP3, JMJD1C, JMY, KANK1, KAT2B, KAT6B, KBTBD3, KCNH8, KCNJ10, KCNK13, KCNMB4, KCTD8, KDM2A, KIF13A, KIF1B, KIZ, KLHL32, KLHL4, KLHL7, KLK6, KRTAP19-8, LAMA4, LAMP2, LANCL1, LCA5, LDB3, LDLR, LDLRAD4, LGI3, LGR5, LHFPL6, LIFR, LIMA1, LPAR1, LPAR6, LPIN2, LRATD2, LRCH1, LRIG1, LRP1B, LRP2, LRP6, LRRC1, LRRC3B, LRRC49, LRRC8D, LUC7L2, LZTS2, MACF1, MAG, MAGI2, MAL, MAN2A2, MAP3K11, MAP3K7, MAP4K5, MAP6D1, MAP7, MAPRE2, MARCHF1, MAT2B, MATCAP2, MBOAT2, MBP, MEF2A, MEGF10, MEGF11, MEIS1, MFAP3L, MGAT5, MINDY1, MITF, MKRN3, MOBP, MOG, MPP2, MPPED2, MPZL1, MSI2, MTSS1, MTUS1, MYLIP, MYRF, MYT1, NAA20, NAA50, NAB1, NACAD, NACC1, NAV1, NBR1, NCAM1, NCOA7, NDRG1, NDRG2, NECTIN2, NEK7, NEO1, NFIA, NFKBIA, NFKBIB, NIM1K, NIPAL4, NKX2-2, NKX2-8, NKX6-2, NOL4L, NOTCH2, NPC1, NRCAM, NRIP1, NSD1, NT5E, NTM, NUFIP2, OAF, OAZ2, OGFRL1, OLIG1, OLIG2, OMG, OPALIN, OSBPL1A, OTUD4, OTUD7B, OTULINL, PACC1, PAFAH1B1, PALD1, PAQR8, PAX6, PCBP4, PCDHGC3, PCM1, PCSK6, PDE1A, PDE1C, PDE4B, PDGFC, PDGFRA, PDK4, PEAK1, PEBP1, PELI1, PEX5L, PGRMC1, PHACTR3, PHC2, PHF13, PHIP, PHLDA3, PHLDB1, PICALM, PID1, PIEZO2, PIGP, PIK3C2B, PIP4K2A, PKDCC, PLAAT3, PLCL1, PLEKHA1, PLEKHA8, PLEKHG1, PLEKHG3, PLEKHH1, PLLP, PLOD2, PLP1, PLPP3, PLPP4, PLPPR1, PLXNB1, PLXNB3, PMEPA1, PMP22, POU3F3, POU3F4, PPARGC1A, PPFIBP1, PPM1D, PPP1CB, PPP1CC, PPP1R14A, PPP1R16B, PPP1R3C, PPP2R2A, PPP2R2B, PPP2R3A, PPP6R3, PRDX1, PREX1, PRKACB, PRPF18, PRPSAP2, PRR12, PRR15, PRR18, PRRX1, PSAT1, PSD3, PSME4, PSRC1, PTMA, PTN, PTPN13, PTPN4, PTPRK, PTPRZ1, PUM1, PXDC1, PXK, QDPR, RAB2A, RAB30, RAB31, RAB33A, RAB40B, RAB6A, RAC1, RALGDS, RAP1GDS1, RAPGEF2, RAPGEF3, RAPGEF5, RAPGEF6, RASA3, RASSF2, RASSF4, RBM39, RBMS3, RECK, RERE, RFFL, RFTN2, RFX4, RFX7, RGCC, RGL2, RGMB, RHBDF2, RHOBTB1, RHOT1, RHOU, RIC1, RICTOR, RIMS2, RIN2, RIPK2, RNASE1, RNF11, RNF130, RNF19B, RNF220, ROBO1, ROCK1, ROGDI, RORA, RPL15, RPL41, RPS6KA3, RTKN, RUFY3, RUNX1, RYBP, S100B, SALL3, SASH1, SAV1, SCAF1, SCARB2, SCD, SCD5, SCHIP1, SEC14L5, SECISBP2L, SELENOP, SELENOW, SEMA3B, SEMA4D, SEMA5A, SEPHS1, SERPINE2, SGK1, SH3BP4, SH3GL3, SH3RF1, SHROOM4, SHTN1, SIK2, SIPA1L2, SIX5, SKIDA1, SKIL, SLAIN1, SLC1A2, SLC1A3, SLC20A2, SLC22A15, SLC2A13, SLC31A2, SLC35D2, SLC35F1, SLC3A2, SLC44A1, SLC48A1, SLC4A2, SLC5A11, SLCO1A2, SLCO2B1, SLK, SLTM, SMAD1, SMAD6, SMARCA2, SMN1, SMOC1, SOCS3, SOCS6, SORT1, SOWAHA, SOX10, SOX2, SOX21, SOX3, SOX5, SPAG9, SPATA2, SPATA6, SPOCK3, SPP1, SPSB1, SRCIN1, SRGAP1, SRPK2, SRSF8, ST18, ST3GAL4, ST3GAL6, ST6GAL1, STARD13, SUFU, SYNJ2, TAB2, TANC2, TARS1, TBC1D12, TBL1XR1, TCF12, TCF4, TCHH, TCP11L2, TENT4B, TF, TFEB, THAP2, THBD, THBS2, TJAP1, TJP1, TMCC1, TMCC2, TMCC3, TMED10, TMEFF1, TMEM123, TMEM132C, TMEM144, TMEM165, TMEM184B, TMEM229A, TMEM243, TMEM63A, TMEM64, TMEM98, TMT1A, TMTC4, TNFSF9, TNPO2, TNR, TP53BP2, TRAF4, TRAPPC12, TRIL, TRIM2, TRIM24, TRIM29, TRIM33, TRIM59, TRIP12, TRPS1, TSC22D3, TSPAN7, TTLL11, TTLL7, TUBB4A, TYRO3, UBE2E3, UBE2R2, UBE2Z, UBQLN2, UGP2, UGT8, UHRF2, USP24, USP42, USP47, USP54, UTP14A, UTP18, UVRAG, VGLL4, VWA1, WBP4, WDR20, WDR74, YAP1, YPEL2, ZBTB14, ZBTB20, ZBTB47, ZCCHC24, ZDHHC11, ZDHHC9, ZFAND3, ZFYVE16, ZIC1, ZIC2, ZIC4, ZNF521, ZNF536, ZNF592, ZNF706, ZNF710

Column: tp2015169x2.xlsx-Supplemental_Table_6-Unnamed_5
Caption: Click here for additional data file
Genes (269): ABTB3, AHNAK, AKNA, ANKRD44, APAF1, ARHGAP11B, ARHGAP25, ARHGAP4, ARHGAP45, ARHGDIB, ARHGEF1, ARID3A, ARID5A, ARRB1, ATG16L2, ATM, ATP10A, ATXN7L3, B2M, BACH2, BICRA, BIRC3, BRI3, BST2, C11orf21, CAPRIN1, CAPZB, CBLB, CCDC88C, CCND3, CCR7, CD2, CD247, CD28, CD40LG, CD44, CD48, CD53, CD6, CD69, CD74, CD79B, CDC14A, CEMIP2, CIITA, CISH, CLEC2B, CNN2, CNOT8, COTL1, COX20, CREB1, CSK, CTBP1, CTC1, CTCF, CTSZ, CYTH1, CYTH4, CYTIP, DAAM1, DDX6, DENND2D, DGKA, DOK2, EIF5A, EPC1, ETS1, EVL, FAM110A, FAM43A, FCMR, FGD3, FGR, FLNA, FLOT1, FLT3LG, FMNL1, FOSB, FYB1, GATA3, GFI1, GGNBP2, GIMAP5, GIMAP7, GIMAP8, GMEB2, GNAI2, GOLPH3, GPANK1, GPR137, GPR183, GTF2A1, H2AC18, HLA-C, HLA-E, HMGA1, HVCN1, ICAM2, IFITM1, IFITM2, IFITM3, IKZF1, IL16, IL2RB, IL32, IL6R, IL7R, INPP5D, IQGAP2, IRF1, IRF4, IRF5, ITGA4, KCNAB2, KLF2, KLF4, L3MBTL3, LAPTM5, LCK, LCP1, LCP2, LFNG, LGALS1, LONRF1, LPCAT1, LRCH4, LRP8, LRRC8A, LRRFIP1, LTB, LYN, METTL21A, MFNG, MGAT4A, MOB3A, MPEG1, MTA2, MYB, MYL12A, MYO18A, NADK, NFKBID, NFKBIE, NKG7, NLRC5, NLRP6, NOL4L, NUAK2, OGT, OXNAD1, P2RY8, PARP8, PDE7A, PHF10, PIK3CD, PIK3IP1, PIM2, PLAC8, PLCB2, PLCL2, PLEC, POU2F1, POU2F2, PPIAL4C, PPP1R2, PPP4R3A, PRF1, PRKCH, PRMT2IP, PRSS2, PSD4, PSMB8, PTBP1, PTGER2, PTGES3, PTPN6, PTPRC, PTPRCAP, RAB43, RAC2, RAP1B, RAP1GAP2, RASA3, RASSF1, RASSF5, RCAN3, RCC2, REL, RESF1, RETREG2, RGS10, RHEB, RHOG, RHOH, RIPOR2, RNF126, RNF166, RNF44, RREB1, RUNX1, RUNX3, S1PR4, SASH3, SDHA, SEPTIN9, SERPINB9, SH2B2, SH2B3, SH2D3C, SH3BP1, SIGIRR, SLAMF1, SLC16A3, SLC16A6, SLC22A4, SLC25A39, SLC43A2, SLFN5, SMC4, SMCHD1, SNTB1, SNX5, SOCS1, SPI1, SPN, SPTBN1, ST6GALNAC6, STK10, STK11, STK17B, STK4, STT3B, SUN2, TAGAP, TAGLN2, TAP1, TBX21, TCF7, TGFB1, TGFBR2, TLE5, TMC6, TMEM131L, TMEM204, TMSB10, TNFRSF1A, TNFRSF1B, TRABD2A, TRAF3IP3, TRIM41, TTC9, TUBA4A, TYMP, UBASH3A, UCP2, UHRF1, USP3, UTRN, WAC, XPO1, YY1AP1, ZAP70, ZBTB7B, ZC3H12A, ZC3H12D, ZC3HAV1, ZFPM1, ZNF367

Column: tp2015169x2.xlsx-Supplemental_Table_9A_B-Unnamed_10
Caption: Click here for additional data file
Genes (340): ACBD6, ADAMTS10, ADAR, ADCK1, ADGRL3, ADK, AGBL3, AHSA1, AKAP8L, AMER3, AP1M1, APBA3, APMAP, ARL17A, ATL1, ATP5F1C, ATP5MC1, ATP5MC3, ATP6V1F, ATXN10, ATXN3, ATXN7L2, AUP1, BABAM2, BBC3, BBS7, BLTP1, BNIP1, BRK1, BSCL2, BUB3, C12orf43, C19orf53, C6orf120, CA11, CADM3, CALCOCO2, CAND1, CAPZB, CARS1, CCDC43, CDC27, CDKN2AIP, CENATAC, CEP290, CEPT1, CFAP36, CHCHD3, CHRM1, CKMT1A, CLN3, CLPB, CNEP1R1, CNOT2, CNRIP1, CNTNAP1, COG3, COLGALT2, COQ9, COX4I1, COX7C, CPNE1, CSMD1, CX3CL1, CYP4V2, CYP51A1, DAAM1, DDX31, DDX56, DEDD2, DESI1, DGCR6, DISP2, DLAT, DNAJC10, DNAJC7, DUS2, EIF6, ELFN2, ELL2, ELOB, EPHA7, ERP44, EXOC2, EXT2, FADS2, FAIM2, FAM149B1, FAM219A, FANCF, FARSA, FASTKD1, FBXO22, FBXO9, FGF14, FITM2, FNIP1, FRG1, FUBP3, FZR1, GAPVD1, GDPD1, GET1, GLCE, GPHN, GRIN1, GRM3, GYS1, H4C16, HARS2, HCFC2, HEATR5B, HMGCLL1, HNRNPUL1, HSPA4, HSPH1, IBTK, IFNAR1, IFTAP, IGHMBP2, IMPA1, INPP5B, INVS, IPO7, ITGA3, JMJD4, KATNB1, KDELR1, KIAA1191, KTI12, LDHA, LGALS8, LGI1, LMTK3, LNPK, LRBA, LRRC58, LRRC7, LSM6, LTA4H, LURAP1L, MAGI2, MAP3K4, MAVS, MDGA2, MDH2, MDP1, METTL22, MIEF2, MORN4, MPC1, MRPL4, MRPL55, MRPS22, MRS2, MTCL3, MTF1, MTRF1L, MUL1, MYO9A, NAA15, NAPG, NBPF1, NBPF15, NCBP3, NDUFC1, NEFM, NHSL3, NMNAT2, NOVA2, NUDCD1, NUDT6, OPRL1, OR2L13, P4HB, PA2G4, PARK7, PCDH1, PCNP, PCYT1A, PDAP1, PDCD2L, PDE4A, PDE4DIP, PEX6, PGAP4, PGM1, PHF12, PIAS1, PLEKHA6, PLPPR2, PLSCR1, PNMA1, PNPLA6, POLR2C, POLR2J, POLR2J2, POLR3D, POP4, PPIP5K1, PRKACB, PRKCZ, PRMT6, PRP4K, PRPF38B, PRR3, PRRT3, PSME3, PTPN23, PYCR2, RAB11A, RAB3GAP2, RAB40B, RARS1, RB1CC1, RBL2, RBM33, RBM45, RBM5, RELT, RGS7BP, RNF123, RNPEP, RPL5, RPL8, RPRD1B, RUNDC3B, SAFB, SCAND3, SCFD2, SCP2, SEC61A1, SEL1L, SERF1B, SF3B6, SHISA9, SIKE1, SLC12A5, SLC25A13, SLC38A1, SLC61A1, SLC6A15, SLX1A, SLX1B, SMIM12, SMIM15, SMIM8, SMPD3, SNAP91, SNAPC5, SNIP1, SNX16, SNX17, SNX27, SNX32, SRGAP3, SSU72, STK16, SYF2, SYNDIG1, SYNE1, SYT11, TBC1D30, TEFM, TFCP2, TIGD4, TIMM8B, TKFC, TM9SF1, TM9SF2, TM9SF4, TMA16, TMEM184C, TMEM33, TMEM59, TMEM59L, TMTC3, TOM1L2, TOMM6, TRIM4, TRNAU1AP, TSFM, TSG101, TSLIG3A, TSPOAP1, TUFM, UBAC2, UNC13A, UQCRQ, VAMP2, VAT1, VCF1, VPS13D, WASHC1, WBP1L, WDR20, WDR7, XRCC6, XRN1, YTHDC2, ZBTB49, ZBTB5, ZDHHC16, ZFP2, ZKSCAN8, ZMPSTE24, ZNF169, ZNF180, ZNF200, ZNF23, ZNF254, ZNF264, ZNF285, ZNF331, ZNF35, ZNF350, ZNF420, ZNF431, ZNF460, ZNF483, ZNF487, ZNF546, ZNF549, ZNF554, ZNF566, ZNF570, ZNF573, ZNF579, ZNF584, ZNF596, ZNF655, ZNF660, ZNF689, ZNF718, ZNF776, ZNF785, ZNF786, ZNF790, ZNF875, ZUP1

Column: tp2015169x2.xlsx-Supplemental_Table_13-Unnamed_15
Caption: Click here for additional data file
Genes (121): ABR, ACADVL, ADGRB1, AGAP2, AGAP3, AHDC1, ANKRD33B, ARC, ASIC2, ATF4, BRINP2, C11orf87, CACNA1A, CACNA1E, CACNA2D3, CACNB1, CACNG3, CAMK2A, CCDC184, CDH8, CDK5R1, CHRM1, CHRM4, CHST1, CLSTN3, CNIH3, CRACDL, DAB2IP, DGKI, DPP6, DPYSL5, EEF1A2, EPHA6, FBXO33, FEZF2, FGF12, FRMPD4, GABARAPL1, GABRA1, GPR137, GPR26, GRIA1, GRIN2A, HOMER1, HPCAL4, HS3ST1, IGSF21, INA, IQSEC2, IRGQ, ITPKA, JPH4, KCNA1, KCNC1, KCNH3, KCNJ3, KCNJ6, KCNK12, KLF5, LDB2, LINGO2, LRFN2, MAN1A1, MAP3K10, MAP6, MAPK11, MARK3, MICAL2, MKX, MN1, NCDN, NEFH, NELL2, NEUROD2, NFASC, NFIL3, NIN, NPTX1, NPTXR, NTNG2, OLFM1, PCDH19, PCDH8, PCSK2, PDE2A, PFN2, PHYHIP, PKNOX2, PLK2, PLXNA2, PPP2R2B, PRICKLE1, PRICKLE2, PRMT8, PTPRD, PTPRS, RAI1, RTN4R, SATB2, SEZ6, SEZ6L2, SFXN3, SIAH2, SLC17A7, SOCS2, SORCS1, SPRY4, SRGAP3, ST8SIA5, SYN2, SYT1, TAGLN3, TMEM178A, TRAPPC9, UNC5A, UNC5D, USP2, VGF, WNK2, ZBTB16, ZMAT4

Column: tp2015169x2.xlsx-Supplemental_Table_15-Dincer_et_al_Deciphering_H3K4me3_Broad_Domains_Associated_With_Gene_Regulatory_Networks_and_Conserved_Epigenomic_Landscapes_in_the_Human_Brain
Caption: Click here for additional data file
Genes (32): ACHE, APP, ARNT2, ASCL1, ATN1, BDNF, CREB1, CREM, EOMES, FGF2, FNIP1, GABBR2, GRIN1, HDAC4, HOMER2, HTT, KCNJ9, MAG, MECP2, NEUROD1, NGF, NMNAT1, PAIP2, PDYN, PLAG1, PPP1R9A, PTF1A, RAB22A, REST, RTN4, SLC6A3, SV2B

Column: tp2015169x2.xlsx-Supplemental_Table_18-Unnamed_8
Caption: Click here for additional data file
Genes (157): ADCYAP1, AJAP1, ARC, ARHGAP20, ATP1A3, ATP2B2, BASP1, CABP1, CACNA1E, CACNA2D3, CAMK2A, CBLN1, CCK, CDH8, CDK5R1, CDK5R2, CHN1, CLSTN3, CNIH3, CNKSR2, CNR1, CNTNAP5, COXFA4L2, CYP1B1, CYP26A1, DLG1, DLX1, DPP6, DRD1, DUSP5, DUSP8, EGR2, ELAVL2, ELAVL4, FBXL16, FBXW7, FDFT1, FEZF2, FGF12, FGF9, FGFR1OP2, FLRT3, FRMPD4, FZD1, GABRA1, GABRD, GAD1, GAD2, GALNT9, GAS7, GFRA2, GPR26, GPR85, GRIA1, GRIN1, GRIN2A, GRIN3A, H2BC26, HLF, HOMER1, HS3ST2, HTR2A, IGSF9B, IQSEC2, ISLR2, KCNA1, KCNB1, KCNC2, KCNH1, KCNH7, KCNJ3, KCNJ4, KCNJ6, KCNQ2, KCNV1, KIF26A, KIF3C, KIF5A, KLF5, LDB2, LHX2, LHX6, LNX1, MAN1A1, MAP2, MARCHF4, MEST, MICAL2, MYT1L, NEFH, NEFL, NELL1, NELL2, NFIC, NFIL3, NPTX1, NPTXR, NR2E1, NR2F2, NRGN, NRN1, NRXN1, NRXN3, OLFM1, OPN3, PCDH11Y, PCDH19, PCDH8, PCGF2, PCSK2, PER2, PFN2, PHACTR1, PLCB1, PLK2, PLXNA2, PODXL, PRICKLE1, PRMT8, PTPRD, RAB6B, RARB, RFPL2, RGS12, RGS4, RHOBTB2, ROBO2, RPH3A, RPRM, RTN4R, SCRT1, SEZ6L2, SLC17A7, SLC32A1, SLC7A5, SOCS2, SORBS1, SPRY4, ST6GAL2, ST6GALNAC5, STK32C, SV2B, SYN2, SYT1, TAFA1, TAMALIN, TBR1, THRA, THY1, TTYH1, TUBB2A, TUBB3, UNC5D, VGF, XKR4, ZBTB16, ZMAT4
